Paper: PMC8017237 (part 1 of 4)
Gene lists read by software from the paper's tables and supplementary files (Rummagene). Names were converted to human gene symbols, whatever the organism studied; row order is not kept.

Column: Table_8.XLSX-HHH-gene_symbol
Caption: transcription at each time point relative to 1 dph, were analyzed (Figure 2 and **Supplementary Table S8**)  RNA-seq analysis results for 12 gene expression pattern clusters  Click here for additional data file
Genes (1204): KLHL4, SCN8A, DAPK3, NR1D2, ACAD10, NEFL, SBDS, EPS15, EGR1, TMCC2, CHRNA3, SEZ6L, CPNE9, TMEM184B, TNFSF13B, ATP6V1H, CLCN2, SPTSSB, ICOSLG, CDC25B, APOH, GUK1, DLG1, SMCR8, DUSP7, CLIP1, KCTD17, NLK, TECPR1, CDK10, SYN2, SCN1A, ARHGEF6, MCTP1, PITPNA, ADAM8, ARHGEF4, NWD2, STX19, PTPRN2, ACO2, HSPA8, TOM1, VDAC1, SYBU, IDH3A, PPM1H, AGPAT1, RNF103, GOT1, KIF1A, MYADML2, HEYL, CDH18, NEURL1, TECPR2, HCN1, CFAP97, TIGAR, PIP4P2, RARB, PRKCA, NCALD, WIPF3, CALM2, ATP8A1, N4BP2L2, ATP6V1E1, MBNL1, SESN3, EPN3, CTNNAL1, SLC43A2, SLITRK1, FBXO34, LRRK1, BMERB1, JAZF1, SYNPO, SH3BGRL2, GABRG2, STAU2, PRDX3, BNC1, NDUFV2, RIPOR2, INSYN2B, SELENOT, FBXO9, FNDC9, TTPA, STXBP1, SLC25A27, ATP6V1B2, MT-ND5, RPH3A, TRIM9, SEZ6, CAP2, WNT7A, HTR1B, KCNK1, DNAJA4, GDA, CALM1, NR4A1, HDAC11, COL21A1, WSCD1, NEBL, NRCAM, COLEC11, ENTPD4, PPARGC1A, IL13RA2, GNB5, MPC1, LAMP5, BATF, DCUN1D4, SEMA3D, ACOT13, IDH3B, ATXN7, NAPG, GET4, JAKMIP1, SCD5, SPRED1, FMN1, ARMC9, ARFIP2, MSRB2, MT3, ANKH, AHSA1, SLC25A12, NUDC, CLOCK, COX4I1, RGS16, MT4, OSBPL3, PACSIN2, SLC15A2, CACUL1, HYCC2, GPR22, R3HDM2, UBXN4, TAFA5, RGCC, NEURL1B, NCS1, CLVS1, GPR37L1, UBE2QL1, NEFH, GPR3, PPP1R12B, MT-ND1, NOX1, IBA57, PEX7, BCAR1, FNDC3A, SH3GL2, TRMT9B, RGS6, DRD1, TLCD4, ATP1A1, DDRGK1, BDNF, ATRNL1, GPI, CCDC28A, PHF24, NPTXR, PIANP, RPTOR, AMPH, WBP2NL, TUSC3, PI4KA, PTPRJ, P2RY1, TDRD6, ABCD2, GAS6, TJP2, CAMK2G, FRMD6, AP2A2, CMBL, TLK1, GPR158, ZNF385B, SLC2A13, PTPRE, GTPBP10, PACRGL, GPR19, OGDHL, RUNX2, HIGD1A, SDCBP, CHCHD2, CNNM1, PSMD1, KCNK13, POLR2L, USP46, NAPB, SLIT3, SLC32A1, BBOX1, CYCS, ATP2A3, CDC42BPB, RASSF5, KCNMA1, KATNAL1, RAB11FIP2, DLGAP1, GPLD1, HACD3, IGF2, PPFIBP1, GHITM, SLC39A12, DPT, PLSCR1, HTR2C, TRPC1, NRSN1, BCKDHB, HTR7, GALNT11, GALNT18, SNAP25, NSMF, DYNLL1, PURA, TRERF1, C11orf96, GLUD1, TM2D1, GRINA, KEL, RASGEF1A, ENTPD2, CADPS, CALB1, ATP6V0E2, CHGA, OTUD7A, ATP6V0A1, GRM2, FBXL15, FKBP1B, STRN, MIB2, NGEF, CNTN2, GAD1, ANKRD29, TMEM179, PCDH1, PPP1R2, BRI3BP, COX17, GABRA2, SLC6A8, CYP46A1, TOB1, SH3GL3, PRCP, PEX5L, LNX1, ATP6V0C, KCNJ10, TPST2, AREL1, TMEM59L, CCNY, KCNAB1, RAP1GAP2, SLC6A17, TSNARE1, YPEL2, LGI1, TUBB4B, GABRB2, SAMD8, CACNA1B, SLC24A4, SLC37A2, ACBD3, GPSM1, LONRF3, OLFM1, LRP1B, SFXN1, HEBP1, WNT9A, ELK4, TNIK, CHRM4, AGMO, RYR3, ABRACL, ATP11B, C15orf62, TNFRSF21, PLPP4, SLC1A2, RAPGEF4, RARA, SV2C, CHN1, CLEC3B, BRS3, FILIP1L, ARHGEF9, TMEM125, ACSL4, SLC22A16, TACC1, DNASE2B, VOPP1, OXCT1, ABLIM2, MAP2K1, CKB, DENND11, LYPD6, MOXD1, HBE1, IRF7, USP2, ATPAF1, NQO2, TWSG1, AUH, RASGRP1, RGS14, VCPIP1, NCAM2, CBARP, KCTD21, KCNC4, BSN, MTCL1, THRB, MATK, UBL3, HEATR5B, TPD52L2, PLPPR5, ABAT, SGIP1, GABRA5, SLC12A5, AQP1, SLC9A6, RRAGD, PAK1, OPCML, CDIP1, CAB39L, SRPK2, CDH9, PCYT2, STARD9, HTATSF1, B3GNT2, TAC1, ATF1, APOD, AIG1, LDHB, NECAB3, RTN4R, NDUFS7, SMAP2, CD47, ATP2B1, KSR2, MT-CO3, CPLX4, RASD2, SENP8, BCAS1, PLCD4, CYP19A1, AGT, SLC44A3, SLC25A43, RAB3IP, GUCY1B1, PTGFR, HLF, FBXL16, PRXL2A, PRMT8, SNAP91, ATP2B2, NPTX2, MICOS10, PLCL2, ADAM23, ELAPOR2, KCNAB2, NETO1, SFXN5, CPEB3, ACOX2, ATP2B4, PALLD, MFSD6, DCLK3, ADGRB2, SYT11, SGPP2, ZMAT3, KCNH5, LPCAT2, ITM2C, LRRTM4, SNX10, SLC25A5, LZTS1, STXBP5, RASGRF2, VIPR2, JPH3, AKAP5, TRPM2, TMEM106B, MYH11, RHEB, DGKH, CRYAB, HMGCLL1, FAM107A, PLA2G15, PINK1, NEU4, LRRC4C, LACC1, OGDH, SLC30A3, EXTL2, GRM3, INPP5A, PLCB1, WDR7, CIZ1, GRAMD1B, CAMK2B, XPOT, ASPA, HSPB1, ANXA4, AQP11, FRS3, LAMTOR3, IGF1, NFX1, CSTPP1, ABR, NDFIP2, DTX2, ANKRD34C, PLEC, PDE1A, TMEM14B, MEF2D, CACNB4, NALCN, SYT1, TMEM35A, SYT13, SLC36A1, NEFM, ATP6V0D1, MT-CO1, CALN1, AJM1, TIMP2, CNKSR2, TRHDE, GPD2, JPH1, GLS, CCSAP, OSBPL6, HSP90AA1, SCG2, NHERF2, MERTK, CIT, CCDC126, REPS2, CELF6, FGF9, VSNL1, TCERG1L, MBTPS2, RIC8A, SDR42E2, DHRS7B, SHISA9, PIK3R1, GPM6B, MBP, OMG, TMEM132D, FEZ2, DYRK4, SLC25A4, GPM6A, KCNJ4, PRKCD, ABCC5, AQP9, TSC22D3, SOD2, AQP3, PPP1R1C, SYNPR, TMX3, ZDHHC5, MKX, PCNX1, PGK1, BTBD1, CACNA1I, SLC1A6, TNR, SGSM1, PCDHAC2, UTS2B, LRRTM2, RIMBP2, BTBD3, GABARAPL1, MPPED1, KCTD8, STX1A, SLC25A13, ACYP1, PSAP, ATP5PD, HID1, PPFIA4, NELL1, ATP6V1A, LAMP1, GMPR, PPP1R7, NLGN1, HDAC9, OXR1, BHLHE40, CORIN, ACTR10, HHATL, HTRA1, GDF1, SNTB1, RBFOX1, RALYL, CHCHD10, RASD1, GPR37, LRRC7, RAB3GAP1, EFR3A, ANO4, HOPX, CACNG3, GRIA4, PHYHD1, FMNL1, EFHD1, UNC5A, ZDHHC17, CYP27A1, KLHL18, FNDC5, TAGLN3, NDFIP1, VAMP4, LDHA, SLITRK4, DHCR24, LRP2BP, PPP1R12A, ENPP6, EXOC3, ATP1B3, MMP9, NCKIPSD, DNAJC6, ATP6V0B, LDAF1, CDA, SLC25A11, LONRF1, SERPINB5, MAPK1, IAPP, CHMP3, LANCL3, PCLO, ATL1, EHD3, TPCN1, EEA1, MYRIP, FSTL4, TMEM200C, TBCEL, SLC5A11, RGS8, PNPLA8, HAGH, SGSM3, FGFRL1, TM9SF2, CAMK2A, PPME1, PDE1B, RAB39B, PLLP, DGKI, SLC6A14, PAK6, CNTNAP3B, SHC4, AAK1, TMEM240, GABRB3, SLMAP, NDUFAB1, NMNAT3, SUCLA2, DIP2C, NT5C1A, SNPH, SDC2, UBQLN4, CMAS, ADAP1, PRNP, KCNC2, TPRG1L, CREM, AP2M1, AP1B1, HSD17B11, KCNS1, APLP2, NSF, SMOX, CNTN5, SLC6A9, STXBP2, ZRANB3, SPAG6, CHRM5, GLRA3, PRKAR2B, PPP3R1, MICU3, PLEKHB2, PLCD1, FAM163B, KCNK5, AGPAT5, GAD2, ZNF706, ADSS1, SUSD4, VWA5B2, RAB4A, ZFAT, ATP2A2, KCNA1, NTRK2, TTLL7, FAM131A, SPOCK2, SYT10, RHPN1, VIT, TEF, RGS12, WBP2, ITPK1, MBNL2, PGAM1, KCNG4, KCNG3, MAP3K13, SLC35D3, FZD9, RGS4, ARMC1, PON2, DTNBP1, NT5DC3, GPR52, CFD, TRPC3, CXCL14, ELMOD1, SCHIP1, RASSF7, SNCA, RSPO2, CNIH3, CDC50A, KCNA4, TMEM181, GPRC5B, SV2B, APBA1, NT5E, LRFN2, TVP23A, LARGE1, GABBR2, RASL11B, ANO1, HPRT1, KCNT1, VCP, CHGB, SNX8, SYNJ1, RCN2, EPB41L3, PRICKLE2, EPDR1, HTR2A, MAPK14, VPS50, MSMO1, SHC3, WSCD2, APPL1, GGACT, CACNA2D3, INF2, SLC25A22, LMO7, AJAP1, IGFBP1, COCH, CD59, ENO1, DGAT2, GM2A, ADCYAP1R1, KLHL5, PLD1, NUDCD3, CYFIP2, THY1, CACNA2D1, DBNDD2, INA, BIN1, ASAP1, SLC17A6, TRIM39, TMEM88, DSCAM, SGK1, DOK7, NECAP1, ATP6AP2, SLC13A5, CLSTN1, GDPD1, NEU2, UNC119, ACTN1, KCNG2, NRIP2, BARX2, PACSIN1, SCRG1, PLPBP, GRIN1, TUBA1B, ABHD6, FICD, GALNTL6, RGS20, SLC24A2, HTR1D, NDUFV1, RBKS, CUL2, PKIA, CLSTN3, MGLL, ATP12A, CHM, CMYA5, SC5D, SKP1, KCNIP2, SLC9A7, PHACTR1, CSNK1G2, DPP6, CEND1, R3HDM1, DAGLB, RASL10B, PHYHIPL, MDH1, ACBD7, DDO, CAMK4, BLTP3B, ARPP21, CACNA1G, PCMTD2, ADD3, B3GNT9, SDF2L1, MIGA1, C1QTNF4, EEF1E1, FH, GRM8, CDS1, TMEM196, RTN4, CAMKK2, ENPP2, TLN2, TIAM1, KCNJ3, MINDY3, MYBPC3, EPHX4, UBTD1, SELENOO, SVOP, ALDOB, KLHDC8B, USH2A, MRTFB, FA2H, PDCD6, CHRNA7, ZNF831, PCSK1, TMX2, SELENOS, NUB1, AVL9, TTC7B, GRIN2A, HOMER2, ARL8B, PLPPR4, PRICKLE1, SNX3, DRD5, MCFD2, USP12, CHORDC1, MIA2, ZDHHC14, HTR2B, TSPAN3, PLP1, PCSK2, LRRC34, SULT4A1, SOSTDC1, FOS, UBE2J1, PIK3R6, G0S2, VPS35, HECTD2, CHN2, S100B, OAZ1, XK, CNP, C7, B3GALT5, GRK3, PRTN3, ZFYVE9, FAM171B, STUM, GCNT7, SLC4A10, GCC2, FLRT2, SNCB, PHLPP1, NDUFS8, HEPACAM, USP53, LRPPRC, RAP2A, CADPS2, PRKAR1B, BHLHE41, PITPNM1, VPS4B, KCNJ6, ADCY8, NACC2, XKRX, DYNC1I1, BDH1, RASGRF1, HCN2, ABCC4, DYNLT3, MT-CO2, RELL2, SOCS5, TNK2, ALAD, EPHA6, GRIN2B, XBP1, ZYG11B, LANCL1, CNTN1, FGF1, CADM2, COLEC12, CPLX1, NAT1, SPIRE1, GAS7, GALNT17, MON1A, STK24, OSGIN1, DLGAP2, ABHD3, HPCAL4, GLTP, FDXACB1, C1orf174, TSTD3P, CLIP4, MAPRE3, LIN7A, IRS2, ITPKA, COPS7A, SETD3, ZNF365, TSPAN7, EDEM3, HPCAL1, BAIAP2, NELL2, NAPEPLD, PPP1R13B, RABL6, MDFIC2, CCPG1, TWF2, NCEH1, YIPF4, PROK2, ARFGEF3, FAM181B, SPTBN1, MPP1, BLVRA, RAP1GAP, AP4S1, MOB1B, GIT1, KIAA0319L, ENO2, ACOT12, SH3RF2, NDUFS1, ARC, SLC60A1, GABRA4, CLCN4, KCNQ3, MIGA2, DEPDC7, DNM1, CNTNAP1, ARHGEF17, CRTAC1, GPR146, TMT1A, FKBP4, NPC1, C1QL3, KCNF1, ST8SIA3, RHOT1, PLS3, IGSF11, TMEM120B, SYT12, TOLLIP, PRDX6, DNAJC7, CHRNA1, ATP1B1, HNF4A, FGF12, SLC7A14, LZTR1, PDZD7, MEF2A, FAR2, TMEM130, NRN1, BEAN1, ERMN, HAPLN4, MIMS2, CACNA1E, SCAMP5, PPP3CA, C1QL4, SOX8, ARHGEF3, IMMT, ADCY2, PHYHIP, GANC, CCNG1, LUZP2, GPR63, ADAM22, TMOD1, FAM120A, KCNG1, IL1RAPL1, INPP5D, PJVK, AK1, UQCRC1, DUSP14, CAMKV, KCTD16, DHDDS, ITPR1, CDADC1, TBC1D8B, DUSP10, GLRB, SLC10A1, WDFY4, SEMA4G, BABAM2, ECE2, MFAP3L, SYNGR3, MAP7, CCDC92, HSPH1, CDK17, TOM1L2, CAMKMT, UST, P2RX5, GABRD, CRAT, ASB5, HACD1, SLC6A1, CYGB, YWHAG, ETNPPL, MLF1, PREX2, TAX1BP1, DLG2, ARPP19, RGS7BP, B4GALT6, HOMER1, CA10, MAFK, UBE2G1, TMEM9B, GGT1, CD164, C4A, CTNND2, CRHBP, NICOL1, RIMS1, LRRC57, PLCH2, AGAP3, ZDHHC22, ATXN1, SEC23A, MEI4, AHCYL1, AZIN2, CA2, RAB28, MCRIP2, CACNB2, SIGLEC15, TMTC1, ME1, SLC2A3, IGF2R, SPTAN1, UGT8, SYT9, MGST1, SH3BGR, PTPRN, KLHDC10, MT-ND2, RPRML, SBK2, KCNJ9, STRIP2, SESN1, KRT222, STXBP6, PEBP1, MAPK1IP1L, PITPNM3, TEC, LAPTM4A, MEGF9, SLC45A4, HIVEP2, KLHDC2, UHMK1, KCNK15, SLC23A2, LURAP1, FAIM2, ANKRD9, GLUL, NDRG4, ABCB9, KCNA2, TAB1, SLC35F3, PPP1R3C, SERINC3, PLPP7, SYNC, TYRO3, PRKCB, UQCC1, DPH3, ADCY9, CLMN, GREM2, NPTN, TIPE3, ASPH, ZNF385D, PANX2, SLC2A1, TANGO2, WWP1, CTSB, TMBIM1, HSPA4L, WNT1, CPE, GABRA1, YWHAH, SNTG1, SHANK2, BAALC, TRABD, MAP3K5, ATP6V1C1, NPDC1, HRH3, PLA2G7, PPM1B, MTUS2, MTPN

Column: Table_8.XLSX-HHE-gene_symbol; Table_9.XLSX-input_gene_lists-HHE
Genes (55): KIAA1191, TIMM17A, CDH10, NDUFV3, DCAF6, YIPF3, GSG1, NTNG1, LINGO1, WWC1, DCTN1, SEC61A2, CHST11, CD81, FRMPD4, ABCA3, CHPF2, ERI3, ATP5MF, EMC2, SRPRA, SLC25A30, IL1RAP, RAB33A, CHST2, BACE1, MTX2, CRYL1, COX7B, GRIK4, CHST8, ITGA11, SYT6, IFNGR2, LRATD1, OSBPL1A, RDH14, TRUB1, MPC2, CEP15, SCN3B, DEF6, IP6K2, TMEM178A, HSD17B12, DHRS3, MKRN3, PGAP2, ELOVL4, YWHAZ, PARK7, MCUB, DECR2, FEZ1, IPO13

Column: Table_8.XLSX-HEE-gene_symbol; Table_9.XLSX-input_gene_lists-HEE
Genes (79): MME, SLC6A7, CNRIP1, GPR17, KIFAP3, GPR12, PPP3CC, CHST15, LTC4S, PPP2R5E, FHL5, CLCN3, ACVR1C, ZNF488, GRIK1, SLC9A1, CRACR2B, PEMT, ULK3, ASIC2, RAB23, SLC49A4, ARHGEF7, DOCK9, ELOVL2, NRBP2, LCP1, FLT4, C6orf62, INSR, GRM7, PLTP, STAC, SCOC, MICAL1, PAQR9, DRP2, DBX2, MYOM2, WDR48, ACMSD, SULT1B1, DNAL1, SLC17A9, NAV3, GABRG3, PDGFRA, TSPAN2, CHP1, FADS2, IL17REL, MATN1, NDUFA10, NRXN1, TMEM116, NAPRT, INSC, MT-ATP8, CIB1, SLC4A8, ADORA2B, GNAO1, IBSP, KLC1, DES, RAPH1, GPR139, FBXO3, USF3, SLC9D1, NRG3, NKAIN4, ARPC1A, CYP4B1, SLC8A1, LPGAT1, AMOTL1, ACE, AP2B1

Column: Table_8.XLSX-EHH-gene_symbol
Genes (115): HPSE2, GCLC, KDSR, UBASH3B, NR3C1, NKX6-2, TPD52L1, SH3BP1, CCDC51, ZFPM2, NFKB1, API5, SERAC1, RAB27A, NT5C3A, EZH1, SAP30, AZI2, CEP126, PCGF5, NTRK3, ALKBH4, PCMT1, KCNH1, MEIS1, ARK2N, PLEKHM2, ADAMTSL2, RASL12, RPUSD1, PCSK6, CDC40, RAB11FIP3, SNX13, STIM2, HTR1F, GLB1L2, CUTC, AOAH, EIF2B5, BCL7B, SORCS1, YES1, PI4K2A, CEPT1, ANKRD27, AIP, NIPAL3, BEND6, CDCP2, TRIM63, BCL2L1, ZFYVE19, FBXO7, CLPX, CALB2, NUMBL, CHKA, PPARG, TRMT61A, APBB1IP, SLC25A29, CNTN3, GALNT9, PLEKHA1, GPCPD1, TCEA3, WIPI2, CRY2, EDRF1, OTUD1, PDE4B, ADGRB3, PLEKHO1, SCN4B, AEBP2, SH3TC2, PLA2G6, MAPK6, AMIGO2, GRK7, AMD1, GK5, CHRM3, C9orf78, QTMAN, SSC4D, SCARB2, DHX35, ANXA11, NDUFAF4, YRDC, ARFGEF1, TOR1B, STAT3, ADGRB1, PABIR2, ADORA2A, PNMT, C1orf21, DAO, SEC22A, GLIPR2, TUBG1, ACADM, CFDP1, BTBD6, SNX12, GABRB1, MSRB3, RAC1, TMCO4, DNAJC28, MRAS, RPAIN

Column: Table_8.XLSX-EHE-gene_symbol; Table_9.XLSX-input_gene_lists-EHE
Genes (9): NSG1, NRDC, ADRA2C, GORASP1, PER3, TIAM2, DPY19L1, NECAB2, TMEM121

Column: Table_8.XLSX-EEH-gene_symbol; Table_9.XLSX-input_gene_lists-EEH
Genes (137): PHF19, ARNT2, CDC34, DNAJC13, PREPL, TTBK2, CIITA, IRAG1, EPM2A, AXIN2, PDE5A, PSD, RFLNA, B4GALT5, STK38L, ADRA1B, OGT, NAA80, HSPA4, DHX58, TRIP11, SCAI, CEP57L1, SIK3, RMC1, DNAJB2, MYCBP2, SYNJ2, LRRC38, ARHGDIB, ANKS6, RUBCNL, BTBD8, PRDM10, ZC3H7B, PRUNE2, MTA3, MYSM1, CREBRF, PDE3A, FBLIM1, TRAF1, WDR45B, RHPN2, WDR59, FRYL, FBXO2, QPCT, AFF1, UBE3C, INTS6, SRSF5, HELB, EML5, CFAP54, BCL6, BTAF1, PEX14, CDC5L, BORCS7, RTN1, LPIN1, TBX6, RABGAP1L, UTRN, SLC25A34, HMCN2, MITF, SUV39H2, GSTT2B, BRINP2, FYCO1, TGFBR3, SEC14L5, HERC1, TNRC6B, NFRKB, KBTBD3, SGPP1, IFT140, SMAD9, ATXN3, COL27A1, CDYL2, FBXW8, RICTOR, TNFAIP8, FRMPD3, HELZ, RALGAPB, GAPVD1, MTOR, SPTBN5, NCOA3, USP35, ZBTB44, LIPA, IBTK, EDIL3, TBC1D2B, BBS9, MAN1B1, SUSD2, SRI, GALNT7, KAZN, SPATA16, CEP290, CRTC1, GAB3, CCDC186, PPIP5K1, MTM1, HYAL3, MAP3K21, LYST, ESRRG, RFX2, VPS13B, CRBN, TMPRSS7, CARMIL2, CLDN12, SLC4A1AP, ECHDC1, WNK1, ADGB, SLCO4A1, ST3GAL3, BTBD9, ING5, EIF4E3, SYNDIG1, USP54, BSDC1, DNAI3, FGD4

Column: Table_8.XLSX-EEL-gene_symbol; Table_9.XLSX-input_gene_lists-EEL
Genes (102): SEMA3G, TTC27, VWC2L, SMPD1, CABCOCO1, GNPAT, PPP2R2B, PTDSS2, GRPEL2, HS3ST1, MACROD2, PDE12, COX5A, THAP11, FBXO21, TLNRD1, UROC1, ESR2, UBE2D3, ZDHHC13, RNF123, ARPC2, REEP6, RRP8, QPCTL, CYB5B, ATP2C1, DACH2, SNAP29, PYROXD1, SRF, TOMM34, PPP2R2D, DNLZ, LYSMD2, PDIA6, RHOBTB2, MYL4, ARPC5, SOCS4, WARS2, OLFM4, RAB7B, C1QTNF12, SEPTIN6, FLCN, ACVR1B, IGFBP2, SERTM1, RHCG, CRPPA, PPP1R14C, PTPRU, MAPK8IP1, E2F3, C1orf52, ETF1, MYO1B, USO1, SCFD1, EXT1, PGAM5, CACNA2D4, COPS9, SHISAL2A, LRRC72, NDUFAF1, WDR89, CNIH1, LRRC3B, TPM4, B3GNT4, SLC25A51, GSDME, ELFN1, SPHK1, CAPZB, ZNF185, GRB2, MMD2, TMEFF2, VPS37B, FBXO45, TFDP1, GET1, ANO8, COA3, ZNF668, TBC1D7, FAM20C, CCDC43, PPP1R27, LMO3, BZW2, DLST, TMUB1, BAMBI, OTUD6B, SCAP, SFRP2, ZNRF1, ACAD8

Column: Table_8.XLSX-ELE-gene_symbol; Table_9.XLSX-input_gene_lists-ELE
Genes (19): KCND2, RAB9B, GPR176, GNG4, NCF4, ADGRG3, SECISBP2L, ZNF451, CHRDL2, PURG, FGF16, PLEKHG3, FZD6, FERMT2, PRDM1, ATOSA, CLASP2, GFRA3, FARS2

Column: Table_8.XLSX-ELL-gene_symbol
Genes (207): EDNRA, SH2D4A, MAP1LC3C, NR5A2, PTP4A1, TTL, GPATCH2, EMP2, KIF3B, VSTM2A, MRPS12, MSTN, SLC43A3, WLS, NET1, FZD4, DBI, ARL8A, MYCT1, MCU, SPTLC2, SIPA1L2, GJD2, RAB33B, BACE2, PCDHB3, LOX, SLC1A4, GATM, UFSP2, IL21R, KCNJ8, TMC5, FNDC1, SHTN1, ALG9, ENTPD7, ADAM12, IFFO2, FREM2, FAAP100, TM4SF18, TTC39A, ADAMTS19, ISM1, ADRA2A, FAM177A1, DSTN, COG5, SLC6A2, SLC25A6, ADM, EFCC1, IL16, CMIP, KIF2A, LINGO3, MS4A15, NDRG3, FOXRED2, CDK8, STX3, MVB12B, GBE1, SLC35B2, TMEM65, DCP2, NPRL3, KCNK9, TMEM41B, IKZF2, KLF11, TPM3, RALGPS1, NT5DC2, SYCP3, SAMM50, ADI1, PLEKHG5, ELOVL5, WDR11, PRICKLE4, GSK3B, FOXK2, DDHD1, EAF2, RAB26, POMT1, COL4A1, DHTKD1, IGFBP7, LDB2, FABP5, ADAMTS8, PLS1, BROX, ABHD12, MRPS2, TMTC3, HACD2, ISM2, HOOK1, ACAA1, MYO5B, HIP1, FARP1, ATAD1, CORO7, PLCH1, STMN3, MICALL1, RAB5IF, GCAT, VPS53, PIWIL2, XKR4, UTS2R, COL4A2, LRP11, STMN2, DOCK5, PRKG1, CD58, FURIN, AMOT, CDC42EP3, NPY4R, ADAMTS18, ECHS1, AGK, PLEKHO2, MORN3, BLMH, ZSWIM7, MECOM, VSTM4, NR4A2, CYP51A1, FBXO15, ARHGDIA, EOGT, ZDHHC3, ADAMTSL1, MMP15, MEGF6, GNB4, NMT1, GSTO1, ALG12, MMP28, LPCAT3, NUDT3, HHIP, OSBPL10, PLEKHF1, PROCR, STAU1, CRHR2, TRIOBP, PNPLA3, CFAP58, ANGPTL1, ARK2C, TSPAN4, PTPRB, SATB2, CCDC80, MAP2K3, LAMC3, NUDT5, NID1, KY, BMP2, THSD1, TBX2, LRRC3, ST6GALNAC5, TMC7, NPBWR2, SLC7A5, TDRD1, BMAL2, ROS1, BAIAP2L1, GDPD4, NEGR1, DDAH1, ADARB2, DDIT4, XYLT1, SEC23IP, PLXNC1, GALNT2, GNPDA2, RAB12, C3orf70, ADAMTS17, PDHX, PUS7, ENG, CLDN4, MYO16, EDN2, DOCK10, OLIG3, CD34, FAM168A

Column: Table_8.XLSX-LEE-gene_symbol
Genes (108): DOK6, PRKRIP1, PISD, R3HCC1L, SAXO6, TSC22D2, CPN1, ALKBH3, HECTD1, ZMYND10, SDC1, ADTRP, ATF4, XPC, TSR3, DCP1A, EFCAB10, PSMF1, HCLS1, CEP350, RCHY1, DHX30, CPNE4, JAM3, MAP7D3, ZNF335, TUT4, DDB2, SNRNP48, ZNF770, CLCC1, IL17RA, MAP4K5, BRIP1, N4BP1, TUBD1, BBS10, ZEB1, SSTR3, NEK8, DISP1, LRP2, INVS, MRPL37, ING4, PARD3, ELF1, ANKFN1, RAB43, DUSP16, DLK1, LTV1, TBP, YJU2, TAF13, PCNP, RNF121, MRRF, NFS1, ZNF652, TMEM97, ASPSCR1, CIRSR, CDC73, COG2, CEP104, SLC6A20, ZCCHC4, TMA16, FHL1, SCML2, CTNNBL1, CDON, PRPF18, TBL1X, LGR4, NPLOC4, TPST1, GINS4, UPF1, NRDE2, KATNIP, LMO1, TMEM87A, PTPDC1, DDX41, PI4K2B, SF3B1, CHD6, TMEM50B, CABIN1, SPRTN, ATG3, TOR1AIP1, CHCHD1, SAMD11, FBXO28, CFTR, ERAL1, DHX40, TP53RK, FXR1, PDCD7, HMOX1, P4HA1, BRAP, POLG, ELMOD3

Column: Table_8.XLSX-LLE-gene_symbol; Table_9.XLSX-input_gene_lists-LLE
Genes (150): ARL13B, CEP135, SYNGR2, WDR91, PDLIM7, EPC2, PTPN13, GTF3C2, TXNDC12, RBM33, CHCHD7, RPA3, YLPM1, FOXJ2, KMT2C, NSD3, DPY19L4, NUP98, SMAD3, C1QTNF3, METTL24, TTC14, COPB2, VAC14, PKD2, BLM, ARL2BP, ZSWIM8, NAA40, DELE1, PRPF39, TTLL4, CCDC6, NIBAN2, CDKN2C, RBBP6, HIPK1, IKZF5, TUBGCP2, VRK3, POP1, ZC3H6, SRSF7, CRTC2, OGN, PLCXD2, NAA16, FGFR2, ELAPOR1, TTC17, CTTN, DNAJC1, VCL, RMI1, CEP162, USP44, LRRC41, PHF12, BMI1, MLLT6, HEATR5A, CDC23, EP300, POU6F2, MLLT10, DIDO1, FIG4, CDK13, STAG2, SLC24A3, ADAMTS6, SOX30, SMURF1, SMG6, EREG, SLC16A4, LRRCC1, ONECUT2, TEDC2, CMTR1, ANP32E, TCF7, HIVEP1, SEPSECS, CASC3, LAMB2, VRTN, SYTL4, FAM161B, RCBTB1, TRAK2, DPP7, AGO4, ADAR, OGG1, RNF8, IKBIP, PCF11, CSMD3, ABCC2, PM20D2, DDX55, SMTNL2, DZIP1, SNX7, PRMT3, JADE1, ZRSR2, ZER1, HK1, SCYL2, WDR76, KRR1, URB1, USP40, HPS3, COQ3, GTF2I, CSAD, P3H4, CHD2, DNAH1, NFATC3, PUS10, MIPOL1, SLC11A1, PLEKHA2, LIN54, PRP4K, SLC10A4, HINFP, PIGX, TMEM109, MYO9A, CERS4, PIGS, NFKB2, LPAR3, RPGR, RSBN1L, CEP78, ZNF318, TP73, N4BP2, RECK, TAB2, PLCB4, DNM2, PEX6, CHD1

Column: Table_7.XLSX-TFBS_Age-TF; Table_7.XLSX-TFBS_Sex_1dph-TF; Table_7.XLSX-TFBS_Sex_20_dph-TF; Table_7.XLSX-TFBS_Sex65_dph-TF; Table_7.XLSX-TFBS_Sex_adult-TF; and 14 more
Caption: 2014, although the fold change of enrichment was limited (| log FC| < 1; **Supplementary Table S7**)  TFBS analysis for differentially expressed genes for the effect of age or sex  Click here for additional data file
Genes (405): ZIC3, PAX3, IRF1, ZSCAN4, PAX7, EGR3, HOXB13, FOSL2, PPARG, IRF2, EVX1, EGR1, SRY, HIF1A, TGIF1, FIGLA, MEOX1, HEY2, VDR, ZNF410, ZNF24, NR3C1, PROP1, SREBF1, PITX3, BATF3, GBX2, ZIC4, ISX, ID4, FOXD1, FOXK1, FOXP2, ETV4, MIXL1, TCF4, PRDM1, MEIS3, MAFK, CTCFL, RUNX1, SPI1, NFATC3, EGR2, MEOX2, POU2F2, ZNF143, ESRRA, HNF4G, GMEB2, LBX2, KLF16, HESX1, TCF7L2, TBX20, FOXP1, IRF5, HOXA13, TBX1, GLI2, ERF, TFCP2, RFX4, TEAD2, ALX3, CUX1, ETV2, TBXT, EVX2, EHF, HOXC10, NFKB2, FOXA1, FOXI1, SPIB, SP3, FOXD2, BHLHE23, TFAP4, E2F6, NFIC, PAX5, JUND, ZBED1, BCL6B, DUXA, CEBPE, LHX9, TFDP1, NEUROG2, LBX1, EMX2, PBX3, LMX1A, POU5F1, ZBTB33, MEF2A, KLF14, FOXC1, IRF9, FOXF2, POU3F4, NR3C2, PRRX1, THAP1, SOX4, PDX1, ELK4, POU3F1, LMX1B, TP73, GATA5, GSX1, HOXA5, VAX2, CENPB, NOTO, TCF7L1, MSX2, NFIL3, NR1H4, GATA6, BARHL2, NFE2, HOXC12, NEUROD1, POU4F1, GATA3, MNX1, VENTX, OLIG2, FOS, RAX2, POU5F1B, ISL2, RREB1, E2F7, ZBTB18, NR2F2, HES5, PAX4, SOX10, MAFF, REST, FOXB1, PKNOX1, HES7, NKX2-3, RELA, ELK3, NFE2L2, TFAP2C, USF1, FOXO3, ZBTB7B, NFYA, NFATC2, VSX2, TFAP2B, POU3F3, ELF5, MEIS1, HOXB2, MXI1, TEAD3, CEBPD, GSX2, ZNF384, RFX5, BHLHE40, FOXK2, ONECUT2, ZNF740, STAT1, RHOXF1, KLF4, HIC2, PBX1, ZNF263, HINFP, AR, EMX1, TFAP2A, HNF4A, KLF5, FOXC2, MGA, TEAD1, MAX, XBP1, CREB1, YY1, NFKB1, MEF2C, DLX6, RAX, E2F8, MSC, ZBTB7C, TBX2, USF2, RBPJ, RXRB, EBF1, HMBOX1, CLOCK, GATA2, BACH2, TCF3, HOXC11, NR4A2, YY2, TBX5, FOXL1, OLIG3, MNT, TEF, HOXD13, ESRRB, SCRT2, RUNX3, NRL, TFEB, HEY1, RFX3, LHX2, MAFG, POU2F1, DUX4, TGIF2, SIX2, POU4F2, MYCN, MITF, FOXO6, SOX21, GLIS2, POU4F3, IRF7, FOSL1, SP8, ONECUT3, RARA, CEBPA, DMRT3, ATF7, JDP2, EGR4, JUN, VAX1, HOXC13, MLXIPL, SP4, GRHL2, ELF3, NKX3-1, ELK1, NR4A1, UNCX, NKX6-2, ERG, IRF3, MYBL2, ETV6, GCM1, EN2, INSM1, TBX19, GABPA, KLF13, SREBF2, ZBTB7A, TBX15, SOX13, NFIA, RORB, GBX1, CEBPB, HSF4, CDX1, ZNF282, OTX1, NKX3-2, LHX6, HOXA2, SOX15, HSF1, OLIG1, POU6F2, MEF2D, MLX, SPDEF, IRF4, SHOX, HOXD11, RORC, RFX2, NKX6-1, TEAD4, NKX2-8, TBX4, RXRG, DBP, SOX8, REL, CDX2, PLAG1, PROX1, PAX9, LEF1, GLIS3, TBX21, PHOX2A, IRF8, FOXO4, CREB3, MYBL1, CEBPG, ETS1, SIX1, TWIST1, ONECUT1, SMAD3, KLF9, FOXG1, POU6F1, HOXA10, TFE3, E2F4, BHLHE22, MTF1, MSX1, ESX1, POU3F2, SOX9, PBX2, POU1F1, HLF, ELF1, GSC2, GLIS1, ASCL1, PKNOX2, ELF4, GRHL1, EN1, JUNB, BARX1, NEUROD2, FOXP3, RUNX2, BHLHE41, SP2, ZEB1, ETV1, EOMES, GCM2, SNAI2, HSF2, FOXH1, ESR2, VSX1, MYC, ZIC1, HNF1A, NRF1, NFYB, HOXD12, BSX, MEIS2, HNF1B, RORA, NR2F1, NR2C2, TP53, TP63, HOXB3, ESR1, TBR1, CUX2, GSC, FLI1, E2F2, NHLH1, ETV5, OTX2, TFEC, SPIC, NFIX, RELB, PAX1, E2F3, STAT3, CTCF, ETV3, MYF6, E2F1, CREB3L1, ATF4, SP1, MEF2B, SRF, SCRT1, FEV, MYB

Column: Table_4.XLSX-DEG_sex_1dph-gene_symbol
Caption: genes (10,193; 73.4% of genes surveyed) exhibited a significant effect of age on expression (**Supplementary Table S4**)  Full output RNA-seq analysis  Click here for additional data file
Genes (657): SIRPA, RNF38, PRKAA1, MELK, INIP, IFT74, SPG7, ADGRV1, VSIR, PTGR1, ZNF367, CEP120, PIGK, ARK2N, MAB21L1, ANKRD54, MTAP, XPA, OGDH, MAPK4, SLC71A2, TMEM175, ISOC1, SLC12A3, PRR16, GPBP1, ITGBL1, RPP25L, USP28, SMARCA1, CAMK4, SUSD1, NR2F1, ELOVL5, OXCT1, SLC1A3, ARRDC3, ST8SIA5, FBXL17, MTHFD1L, SREK1, TAF1C, ARIH1, FREM1, GBA2, SLC30A5, LIPG, ANKDD1B, KANSL1L, ARSB, NADK2, RIMOC1, PARP8, BRIX1, SHC3, GAS1, LRRC70, KIAA1958, GAK, RFK, RASGRF2, BRD10, KANK1, LARP6, PGGT1B, RAI14, SMIM15, RNF170, SMAD7, MLLT3, KIAA1328, RGS7BP, C5orf63, TEK, ADAMTSL1, ATP5F1A, AOPEP, NCBP1, TBL2, ZNF366, TPM2, POLK, LOX, CSNK1G3, DIMT1, CDC14B, RPL37, BCAS3, SIGMAR1, EFHB, IDUA, ANKRD55, CHD1, GNE, NPR3, STARD4, EPGN, GADD45G, POLR1E, RNF20, NKAPD1, CPOX, SREBF2, TRAPPC13, JMY, SRP19, MCCC2, PSMA4, LRRC45, DMXL1, ATOSB, KCMF1, SAG, C1QBP, CCDC47, ARRDC4, MRPS30, NANS, RGMB, RANBP3L, AGTPBP1, RASD2, SMAD2, XDH, PMS1, ELAVL2, MBLAC2, DDX42, TMEM167A, GPAT2, PLAA, KLHL12, EPG5, LHFPL2, FBLN2, REXO1, GDNF, LNPEP, TESK1, LSM5, HSDL2, ECPAS, FANCG, SEC23IP, PCIF1, ZCCHC7, QNG1, SLC32A1, NMRK1, SH3GL2, SECISBP2, ZNG1A, REEP5, NDUFA2, CENPH, HTR1A, MPDZ, VCL, RFX3, SETD9, GRIN3A, TMEM8B, HAUS6, PJA2, NAA35, TOMM5, POC5, ARR3, TRPM3, F13A1, LMBRD2, SPIN1, CNTFR, CEBPG, GINS4, SYT4, RAB3C, RXFP3, TBC1D2, SPTLC1, ELAC1, SEMA6A, LINGO2, SAE1, FKTN, GNA11, TLE4, EPB41L4A, RIC1, KDM4C, CARS2, WDR41, ARSK, PSAT1, PGAP4, CABP7, AGMAT, PPIP5K2, UTP15, RAD23B, ABCA1, NRG1, KIF24, RCL1, GPX8, YTHDC2, SMC5, ZNF608, VCAN, FANCC, NDUFAF2, CCNH, MYH15, S1PR3, LIFR, IL6ST, SATB1, FAM169A, ARHGEF39, FN3KRP, FBN2, FAM184B, TMEM35A, TARS1, FBXO4, MRPS27, TOPORS, UTS2B, TRIM36, UBQLN4, AK3, HSH2D, HS6ST3, MYO5B, SLC49A3, CELF3, SLF1, CNOT10, NCOA1, PHB1, GOLPH3L, CENPK, IPO11, ARB2A, NUDT2, PTPRD, CHRNA4, FOCAD, AMACR, PIGO, PSIP1, ADAMTS12, H2AZ1, SPEF2, LYRM7, CABP1, VPS13A, CERT1, ATG12, C18orf32, NEFM, CCDC152, GCNT1, UNC13B, HAUS1, DCAF10, CCT4, SLC38A9, DHX29, TUT7, DUSP3, MYORG, MTREX, COMMD10, CMYA5, GRHPR, SMC2, PPIC, UBXN10, CETN3, NUDCD1, GDA, KGD4, ERMP1, PCGF3, SERINC5, ERMN, ELP1, KIF27, WDR70, SSNA1, OSTF1, DDX4, SNX30, C7, TLN1, SVEP1, CEP78, CREG2, NNT, TMEM161B, TJP2, IFITM10, TBCA, DCTN3, GRAMD2B, HINT2, MED18, PDE6B, CEMIP2, MTHFD2, PDE4D, ALDH7A1, CDH11, DENND4C, SEMA4D, CA13, SQLE, MICU1, LASP1, CCDC171, TLE1, ZDHHC21, GOLPH3, LURAP1L, ACO1, SSBP2, CKS2, UIMC1, MRPL50, SYNGR3, IL16, NLN, RIOK2, DNAJC25, UHRF2, SCAMP1, ERBIN, MAMDC2, SELENOP, NOL6, B4GALT1, STOML2, CHSY3, SLC27A6, GTF3C3, LOXHD1, SERF1A, EXOSC5, CGRRF1, ARK2C, HAUS8, CDC42SE2, WDR36, DMRT2, SLC1A1, BTF3, MSH3, SUSD4, UBAP2, SLC12A2, RPL13A, PIK3C3, SKP2, SNX33, NUDT12, LYSMD3, LRRC43, CDC25B, GRIP2, ENC1, GFM2, MTMR12, MEGF10, LPL, CTIF, ZFAND5, HSD17B4, SRCIN1, ALDH1L2, SETBP1, RNF19B, GTF2H3, DDIT4, EMC4, DAPK1, CAST, IDNK, NMB, ISCA1, PLK2, DNAJC21, CHD4, DNAJB5, MRS2, PREPL, CLTA, MARVELD2, TXN, ATG10, BRAT1, RHOBTB3, LRRC39, PHAX, TTC33, TMEM171, FASTK, CDC37L1, HEXB, PLPP1, CRHBP, ATP5ME, XRCC4, CWC27, CBS, RAMP2, SNAPC3, ST8SIA4, ANKRD49, APC, TSTD2, RMI1, DGKQ, GHR, MAP3K1, ZCCHC9, NSA2, ADAMTS19, LSM14B, EMC1, FER, CFAP53, FNTA, CELF5, PCSK5, FXN, APTX, SLC7A3, SMARCA2, CDO1, DMGDH, MAN2A1, PIAS2, BFSP2, PTAR1, ARL15, PLEKHM1, MOCS2, ANKRA2, CCBE1, THUMPD1, GLIS3, AGGF1, AUH, TDRD7, PAIP1, FAM174A, SCUBE2, LVRN, TRMT10B, GTF2H2, TPGS2, GLDC, GOLM1, CPLANE1, AGXT2, DEPDC1B, COL19A1, CREB3, KCNJ4, AQP9, ISL1, REXO5, SLC40A1, PIP5K1B, ME2, DCP2, ZBTB45, TENT2, AQP4, NUP155, TTC39B, TBCEL, PTBP3, ACOT12, ZSWIM8, ATP5PB, HOMER1, CCDC51, YIPF5, MTX3, KCNN2, HDHD2, ADAMTS6, PLIN2, TFAP2B, JAK2, FSD1L, SLC25A46, STK11IP, TMC1, SGTB, PGM5, CSPP1, NDUFS4, ZFYVE16, POLR3G, CBR1, GNG10, PUM3, GABARAPL1, KDM5B, SKIC3, RIT2, IL11RA, RAD54L, POLR2E, CTSL, PHF24, TANGO2, TRIM23, CARNMT1, ENKD1, RPS6, PSMD7, KICS2, RPS23, VLDLR, MRPL45, PPWD1, PTCD2, FCHO2, PRPF3, TSLIG3B, TRIM14, PIGG, CORO2A, B3GALT5, GUK1, PTCH1, RGP1, F2RL1, RNF180, DNAJA1, SLC26A1, ABHD17B, HOOK3, CDK7, RASA1, ALDH18A1, KIAA0825, SMU1, C9orf85, UBE2R2, GIN1, F2RL2, HMGCS1, C9orf72, RBM44, PLEKHB2, MRPL17, NPR2, MCTP1, ERCC6L2, RAD17, AP3B1, DIS3, SLC44A1, BDP1, UBQLN1, FAM219A, CLDN4, PELO, GNL2, DAB2, GALT, SNX2, PHF5A, DYNLT2B, DIS3L, AP3S1, FRMPD1, TMOD1, FAM151B, BTG1, ROR2, SUB1, DNAI1, ZYG11B, HINT1, CA9, KPNB1, RPL17, RIGI, CCDC112, SNX24, KATNAL2, SREK1IP1, PRLR, TTLL13, DHFR, PAM, PDE8B, ABHD17A, FOXRED1, CHAD, SLC24A2, MACIR, NFIL3, KIAA1217, NEU4, HMGCR, C5orf34, THAP1, TMEM267, NFIB, ERCC8, SRFBP1, UGCG, HABP4, ELOVL7, OLFM4, COX7C, PRXL2C, CAAP1, ESR2, POFUT3, RICTOR, TMEM38B, ANKRD31, ASMT, EEF1AKMT2, APBA1, MTHFD2L, NT5C3B, TFRC, MEF2C, PPP1R1C, PALM2AKAP2, SMN1, POLR2H, ACAA2, RAD1, LRRC75A, HACD4, SNCAIP, RPF1, TMEM45B, PIK3R1, IQGAP2, NTRK2, SGTA, WBP1L, THBS4, NIPSNAP3A, DTWD2, KLF4
